Paper: PMC10802106
Gene lists read by software from the paper's tables and supplementary files (Rummagene). Names were converted to human gene symbols, whatever the organism studied; row order is not kept.

Column: zr-44-6-1132.nxml-Table_1-Gene
Genes (5): APOE, APP, PSEN1, PSEN2, TREM2
